Paper: PMC8683407 (part 2 of 2)
Gene lists read by software from the paper's tables and supplementary files (Rummagene). Names were converted to human gene symbols, whatever the organism studied; row order is not kept.

Column: 41467_2021_27599_MOESM3_ESM.xlsx-Data_S1C_CD8_DEgenes-gene
Caption: distinct repertoire of extracellular matrix (ECM) proteins (Fig. 2C–D, Supplementary Fig. 6A, Supplementary Data **1A**)  Dataset 1
Genes (214): ABCB1, ADM, AHR, AKR1C1, AKR1C2, AKR1C3, ALOX5AP, APMAP, APOBEC3G, APP, AREG, ARHGDIB, ARPC2, ATP5MK, ATP6V1H, BAG1, C12orf75, C1QA, C1QB, CAMK4, CAP1, CAV1, CBLB, CCDC107, CCL20, CCL4L2, CCL5, CCNDBP1, CCNI, CCT4, CD2, CD3D, CD3E, CD3G, CD52, CD59, CD7, CD83, CD8A, CD8B, CD96, CD99, CEBPB, CEBPD, CIB1, CLEC2D, COA6, CORO1A, CST3, CST7, CSTA, CTSB, CTSW, CXCL8, CXCR3, CXCR4, CXCR6, CYBA, DDIT4, DDX21, DDX6, DEDD2, DNAJA1, DNAJB1, DUSP1, EMB, EMP1, ETS1, EVI2A, EVL, FCER1G, FKBP4, FOS, FXYD5, FYN, GADD45A, GGA2, GLIPR1, GLUL, GMFG, GPR171, GPX2, GYG1, GZMA, GZMB, GZMH, GZMK, HCLS1, HCST, HLA-A, HLA-B, HLA-C, HLA-F, HMGB1, HMGB2, HNRNPH1, HSP90AA1, HSP90AB1, HSPA1A, HSPA1B, HSPA6, HSPB1, HSPE1, ID1, IER3, IFI16, IFNG, IFRD1, IL1B, IL32, INSIG1, IRF3, ITGA1, ITGB2, JAML, JUND, KLF6, KLRC1, KRT17, KRT18, LAG3, LAPTM5, LAT, LBH, LCP1, LEPROTL1, LGMN, LITAF, LSP1, LYPD3, MARCKS, MCRIP1, MDK, MED28, MGST1, MRPL14, MT1F, MYO1F, N4BP2L2, NAMPT, NAP1L1, NCOR2, NDUFB10, NECAP2, NEDD8, NFKBIA, NFKBIZ, NKG7, NQO1, NR4A1, ORMDL1, PARP8, PGK1, PHLDA2, PIK3R1, PLAAT4, PLAU, PLAUR, PPIB, PPP1R15A, PPP2R5C, PRF1, PRRG4, PRXL2A, PSMA4, PSMB8, PSMD13, PTGS2, PTPN22, PTPN7, PTPRC, RABAC1, RAC2, RESF1, RPA2, RPA3, RPL22L1, RPS26, RPS27L, RTN4, S100A11, S100A16, S100A2, S100A4, SAMD3, SAMSN1, SARAF, SELENOP, SERPINH1, SFN, SGK1, SH3BGRL3, SLA2, SOD2, SPINT2, SPOCK2, SPRY1, SSBP1, SYTL2, SYTL3, TACSTD2, TBC1D4, TCP1, TM4SF1, TMEM183A, TNFRSF12A, TPM3, TSC22D1, TUBB4B, TWF2, TXNRD1, TYROBP, XRN1, ZFP36L1

Column: 41467_2021_27599_MOESM3_ESM.xlsx-Data_S1D_DC_DEgenes-gene
Caption: distinct repertoire of extracellular matrix (ECM) proteins (Fig. 2C–D, Supplementary Fig. 6A, Supplementary Data **1A**)  Dataset 1
Genes (947): A2M, ABL2, ACAA1, ACER3, ACHE, ACOT13, ACOT7, ACP5, ACTB, ACTG1, ACTN1, ADAM9, AHI1, AHNAK, AIF1, AKAP12, AKR1B1, ALDH1B1, ALDH2, ALDOA, ALOX5AP, ANAPC16, ANKH, ANKLE2, ANKRD10, ANKRD11, ANKRD33B, ANP32B, ANXA2, ANXA5, ANXA6, ANXA7, AOC1, APEX1, APOBEC3A, APOBEC3G, APOC1, APOL3, APPL1, AQP9, ARAP2, AREG, ARF6, ARHGAP10, ARHGDIB, ARL4C, ARL6IP5, ARMCX2, ARMCX3, ARMCX6, ARPC2, ARPP19, ASAH1, ATOX1, ATP13A3, ATP1A1, ATP1B3, ATP2B1, ATP5MC3, ATP5MG, ATP5MK, ATP5PB, ATP5PF, ATP6AP2, ATP6V0A2, ATP6V0B, ATP6V0E1, ATP6V1B2, ATP6V1C1, ATP6V1F, AXL, B2M, B3GNT5, BASP1, BBX, BCL2A1, BCL2L11, BCL2L14, BHLHE40, BID, BIK, BIRC2, BIRC3, BLVRA, BMAL2, BNIP3L, BTG1, BTLA, BZW1, C12orf75, C19orf53, C1QA, C1QB, C1QBP, C1QC, C1orf162, C1orf21, C1orf35, C1orf54, C3, C5AR1, CA2, CACUL1, CACYBP, CADM1, CALM1, CALM2, CALM3, CAPG, CAPN2, CAPZA1, CARD16, CARD19, CASP1, CASP3, CASP4, CBR3, CBX3, CCDC50, CCDC6, CCDC68, CCL17, CCL19, CCL20, CCL22, CCL3, CCL3L3, CCR7, CCT2, CCT4, CCT6A, CCT8, CD14, CD1A, CD1C, CD1E, CD200, CD207, CD274, CD37, CD40, CD44, CD48, CD52, CD53, CD55, CD63, CD68, CD74, CD83, CD9, CDC42EP3, CDKN1A, CEBPB, CEBPZ, CELF2, CEP135, CEP350, CEP68, CERS6, CFLAR, CFP, CHCHD2, CHD3, CHML, CHMP1B, CIB1, CIRBP, CISD2, CKB, CKS2, CLEC10A, CLEC2B, CLEC2D, CLEC7A, CLEC9A, CLIC2, CLINT1, CLN8, CLPTM1, CMSS1, CMTM7, CNBP, COA1, COMMD2, CORO1A, COTL1, COX5A, COX6C, COX7C, COXFA4, COXFA4L3, CPNE3, CPVL, CREG1, CREM, CRIP1, CSF2RA, CSF2RB, CST3, CSTA, CTLA4, CTNNB1, CTSB, CTSC, CTSD, CTSH, CTSL, CTSS, CUTA, CXCL1, CXCL16, CXCL2, CXCL3, CXCL8, CXCL9, CXCR3, CXCR4, CYB5A, CYB5R3, CYBB, CYC1, CYCS, CYFIP2, CYTH1, CYTIP, CYYR1, DBI, DCK, DDIT4, DDX21, DEPP1, DMD, DNAJA1, DNAJB1, DNAJB6, DNASE1L3, DOCK4, DOK2, DSE, DST, DSTN, DUSP1, DUSP2, DUSP4, EBI3, EDF1, EEF1A1, EEF1B2, EIF1AX, EIF2AK1, EIF3D, EIF3E, EIF3M, EIF4A2, EIF5, EIF5B, ELOVL5, EMP2, EMP3, ENO1, ENPP4, ENSA, ENTPD1, EPB41L3, EPS15, EPSTI1, EREG, ERGIC1, ERH, ERICH1, ETS2, EVI2A, EVI2B, FABP5, FAM110A, FBXW5, FCER1A, FCER1G, FCGR2A, FCGR2B, FCGRT, FDFT1, FGL2, FILIP1L, FKBP1A, FKBP4, FLNA, FLT3, FNBP1, FNTA, FOS, FOXN2, FOXN3, FOXP1, FPR1, FPR2, FPR3, FSCN1, FTH1, FTL, FUCA1, FXR1, FXYD5, FYTTD1, G0S2, G3BP2, GABARAPL1, GABARAPL2, GADD45A, GADD45B, GADD45GIP1, GALC, GAPDH, GBP1, GCLC, GCSAM, GFPT1, GK, GLA, GLIPR1, GLIPR2, GLO1, GLS, GLUL, GNB5, GNG7, GNL3, GNPTAB, GPAT3, GPBP1, GPR160, GPR183, GPR65, GPRIN3, GPSM3, GPX1, GPX3, GPX4, GRAMD1A, GRB2, GRN, GRSF1, GSN, GSPT1, GSTO1, GSTP1, GTF2I, GYPC, GZMB, H2AZ1, HAS1, HAVCR2, HBEGF, HCST, HERPUD1, HEXB, HIF1A, HILPDA, HINT1, HLA-A, HLA-B, HLA-C, HLA-DMA, HLA-DPB1, HLA-DQB2, HLA-DRA, HLA-E, HLA-F, HMGA1, HMGB1, HMGCS1, HMGN1, HMGN3, HMOX1, HMSD, HNRNPA1, HNRNPA3, HNRNPDL, HOPX, HPGD, HSP90AA1, HSP90AB1, HSP90B1, HSPA1A, HSPA1B, HSPB1, HSPD1, HSPE1, HSPH1, ICAM1, ICAM3, ID2, IDO1, IER3, IFI16, IFI30, IFITM2, IFITM3, IGLON5, IKZF1, IL13RA1, IL15, IL1B, IL1R2, IL1RN, IL23A, IL2RA, IL32, IL3RA, IL4I1, IL6R, IL7R, INHBA, INSIG1, INSM1, IQGAP2, IRF1, IRF2BP2, IRF4, IRF8, ISCU, ITGA4, ITGAE, ITGB2, ITGB8, ITM2B, JAK1, JAML, JARID2, JPT1, JUN, KDM2B, KIF16B, KIF2A, KLF6, KPNA2, KPNB1, KYNU, LAD1, LAIR1, LAMB3, LAMP3, LAP3, LAPTM4A, LAPTM5, LCP1, LDHA, LDHB, LDLRAD3, LDLRAD4, LGALS1, LGALS2, LGALS3, LGALS9, LILRA5, LILRB2, LILRB4, LIMCH1, LIMD2, LITAF, LMCD1, LMNA, LPAR6, LPXN, LSP1, LST1, LTB, LUZP1, LY6E, LY75, LYN, LYRM4, LYST, LYZ, MACROH2A1, MACROH2A2, MAFB, MAP2K1, MAP3K13, MAP4, MAP4K4, MARCKS, MARCKSL1, MBNL2, MBOAT2, MBP, MCL1, MCM5, MED10, MED4, MESD, MGLL, MGST1, MGST3, MIF, MMD, MMP10, MMP12, MMP14, MMP9, MOB1B, MPEG1, MPHOSPH6, MPZL1, MRC1, MRPL14, MRPL41, MRPS11, MRPS6, MS4A4A, MS4A6A, MS4A7, MT2A, MTHFD2, MTHFR, MTSS1, MVP, MX1, MXD1, MYL12A, MYL6, MYO1G, MZT2A, N4BP1, N4BP2L1, NAA25, NAAA, NAMPT, NAP1L1, NAV1, NBDY, NCBP3, NCCRP1, NCOA7, NDE1, NDUFB6, NDUFS4, NDUFS5, NDUFV2, NECAP2, NEDD8, NFKBIA, NIBAN1, NINJ1, NKG7, NME4, NMRK1, NONO, NOP56, NOP58, NOPCHAP1, NPC2, NPM1, NQO2, NR4A1, NRP2, NSD3, NUB1, NUCLEOLIN, OAZ2, OFD1, OGA, OGFRL1, OLR1, OPN3, ORAI2, OSM, OST4, OSTF1, OXCT2, P2RY14, PA2G4, PABPC1, PABPC4, PADI2, PAG1, PAK1, PALLD, PARK7, PARP14, PCLAF, PDCD1LG2, PDCD5, PDCL3, PDE4DIP, PDE7A, PEBP1, PECR, PELI1, PFN1, PGK1, PHB1, PHLDA1, PHPT1, PICALM, PID1, PIK3CA, PIKFYVE, PILRA, PIM3, PKIB, PLA2G7, PLAAT3, PLAC8, PLAUR, PLCD1, PLD4, PLEK, PLEKHA5, PLGRKT, PLP2, PLSCR1, PMAIP1, PMP22, PNMA1, PNOC, PNRC1, POGLUT1, POLR2L, PPA1, PPDPF, PPFIBP1, PPIA, PPIF, PPM1G, PPM1K, PPP1R14A, PPP1R18, PPT1, PRDM1, PRDM2, PRDX1, PRDX6, PRMT9, PRPF40A, PRRG4, PSAP, PSD3, PSIP1, PSMB8, PSMB9, PSMD7, PSME2, PTGIR, PTGS2, PTK2B, PTMA, PTP4A2, PTPN2, PTPRE, PVR, QPCT, QSOX1, RAB10, RAB11A, RAB11FIP1, RAB13, RAB20, RAB31, RAB7B, RAB8B, RAB9A, RAC1, RAD21, RALA, RALB, RAMP1, RAN, RANBP1, RAP1B, RAP2B, RASSF4, RB1, RBBP7, RBMX, RBX1, RCL1, RDX, REEP3, RELB, RFLNB, RFTN1, RGCC, RGS1, RGS10, RGS2, RHOC, RHOF, RILPL2, RIPK2, RNASE6, RNASET2, RNF114, RNF115, RNF130, RNF149, RPIA, RPL10A, RPL14, RPL18A, RPL27A, RPL3, RPL35A, RPL36AL, RPL5, RPL8, RPLP1, RPS15A, RPS19, RPS2, RPS21, RPS26, RPS27L, RPS4X, RPS4Y1, RPS5, RPS8, RPSA, RRAGC, RSL1D1, RSL24D1, RTN4, RUBCN, RUBCNL, RUNX1, RUNX3, S100A10, S100A11, S100A4, S100B, SAMSN1, SARAF, SATB1, SDC2, SDCBP, SDS, SDSL, SEC11A, SELENOH, SELENOS, SELENOW, SELL, SERBP1, SERF2, SERPINA1, SERPINB1, SERPINB6, SERPINB9, SESN1, SESN3, SET, SF3B5, SGK1, SH3BGRL3, SH3BP5, SH3PXD2A, SHTN1, SIAH2, SINHCAF, SIPA1L1, SIRAL2, SIRPA, SKIL, SLC15A3, SLC16A10, SLC16A3, SLC20A1, SLC25A19, SLC25A5, SLC27A3, SLC2A3, SLC2A6, SLC3A2, SLC43A2, SLC44A1, SLC5A3, SLC5A6, SLC7A11, SLCO5A1, SMARCA1, SMCHD1, SMCO4, SMIM14, SMIM3, SMOX, SMS, SNN, SNRPD1, SNRPD2, SNRPE, SNRPG, SNU13, SNX11, SNX2, SNX3, SOCS1, SOCS2, SOCS3, SOD1, SOD2, SOX4, SPCS1, SPECC1, SPIB, SPIDR, SQOR, SQSTM1, SRGN, SRI, SRP14, SRP72, SRSF11, SRSF7, SSR3, STARD7, STK4, STMN1, STX11, SUGT1, SUZ12, SWAP70, SYAP1, SYNCRIP, SYNGR2, SYTL3, TACSTD2, TAGLN2, TAP1, TBC1D4, TBC1D8, TBC1D9, TBCA, TBCB, TCHH, TDG, TEX30, TFDP1, TFG, TFPI, TGFA, TGFBI, THBS1, THEMIS2, THRAP3, TIAM1, TIMM13, TIMP1, TKT, TMC8, TMCC3, TMEM14B, TMEM176A, TMEM176B, TMEM50B, TMEM59, TMSB10, TNFAIP2, TNFAIP3, TNFAIP8, TNFRSF11A, TNFRSF11B, TNFRSF18, TNFRSF1A, TNFRSF4, TNFRSF9, TNFSF13B, TNFSF4, TNIP2, TOMM22, TOR1AIP2, TPI1, TPT1, TRABD2A, TRADD, TRAF1, TRAF4, TRAFD1, TREM1, TREML1, TRIP10, TRMT112, TRPM4, TSEN54, TSFM, TSPAN13, TSTD1, TTYH3, TUBA1A, TUBA1B, TUBA1C, TUBB, TUBB2A, TUBB2B, TUBB4B, TUBB6, TVP23A, TXN, TXNRD1, TYROBP, UBB, UBC, UBD, UBE2D3, UCP2, UFC1, UGCG, UQCR11, UQCRQ, USP12, UVRAG, VAMP8, VAPA, VCAM1, VDAC1, VDAC2, VDAC3, VEGFA, VIM, VMO1, VOPP1, VSIR, WARS1, WBP11, WDFY4, WDR1, WIPF1, WIPI1, WNK1, WTAP, XCR1, XRCC5, YBX3, YPEL5, YWHAH, YWHAQ, ZBTB10, ZBTB38, ZC3H15, ZC3HAV1, ZEB2, ZFAND5, ZFP36, ZFP36L1, ZFP36L2, ZFYVE16, ZNF706

Column: 41467_2021_27599_MOESM3_ESM.xlsx-Data_S1E_MonMac_DEgenes-gene
Caption: distinct repertoire of extracellular matrix (ECM) proteins (Fig. 2C–D, Supplementary Fig. 6A, Supplementary Data **1A**)  Dataset 1
Genes (1168): A2M, ABCA1, ABCG1, ABHD12, ABHD17C, ABHD5, ABL2, ABRACL, ACAA1, ACOT9, ACP2, ACP5, ACSL1, ACSL5, ACTB, ACTG1, ACTN4, ADA, ADA2, ADAM17, ADAM19, ADAM8, ADAMDEC1, ADM, AFF4, AHNAK, AHR, AHSA1, AIF1, AK4, AKAP12, AKAP13, AKIRIN2, AKR1A1, AKR1B1, AKR1C1, ALAS1, ALDH2, ALDOA, ALOX5AP, AMD1, AMPD3, ANKRD28, ANKRD37, ANPEP, ANXA5, AP1S2, APEX1, APLP2, APMAP, APOBEC3A, APOC1, APOE, APP, AQP9, AREG, ARFGAP3, ARHGDIA, ARHGDIB, ARL4A, ARL4C, ARL4D, ARL6IP1, ARL6IP5, ARL8B, ARLN, ARMCX2, ARMCX6, ARPC2, ARRB2, ASAH1, ASPH, ATF3, ATF4, ATF7IP2, ATOX1, ATP13A3, ATP1A1, ATP1B3, ATP2B1, ATP5F1A, ATP5IF1, ATP5MC2, ATP5MC3, ATP5ME, ATP5MJ, ATP6AP1, ATP6AP2, ATP6V0B, ATP6V0E1, ATP6V1A, ATP6V1D, ATP6V1F, ATP6V1G1, ATP6V1H, ATRAID, AVPI1, AXL, B2M, BAG3, BAIAP2, BANF1, BASP1, BBLN, BCAP31, BCAS2, BCL2A1, BHLHE40, BID, BIRC3, BLVRB, BNIP3L, BRD2, BRI3, BRK1, BSG, BST2, BTF3, BTG1, BTG2, BZW1, C1QA, C1QB, C1QC, C1orf122, C1orf162, C1orf54, C2, C3AR1, CA2, CACYBP, CALCRL, CALHM6, CALM1, CALM2, CALM3, CALR, CALU, CANX, CAPG, CAPZB, CARD16, CARD8, CAT, CCDC107, CCDC85B, CCL13, CCL18, CCL2, CCL20, CCL22, CCL3, CCL3L3, CCL4, CCL4L2, CCL5, CCL7, CCL8, CCNL1, CCR1, CCR7, CCRL2, CCT2, CCT3, CCT4, CCT6A, CCT8, CD14, CD163, CD164, CD1C, CD1E, CD300A, CD300E, CD302, CD4, CD40, CD44, CD48, CD55, CD63, CD68, CD69, CD74, CD80, CD81, CD83, CD84, CD86, CD9, CD93, CDC42EP3, CDKN1A, CDKN1C, CDV3, CEBPB, CEBPD, CEMIP, CES1, CFD, CFLAR, CFP, CGAS, CHCHD10, CHD1, CHI3L1, CHIC2, CHMP2A, CHORDC1, CHST15, CIB1, CIRBP, CISD2, CITED2, CKAP4, CKLF, CKS2, CLDND1, CLEC10A, CLEC2B, CLEC4E, CLEC5A, CLIC2, CLK1, CLN8, CMPK2, CMTM6, CNRIP1, COMT, COPS3, COQ10B, CORO1A, CORO1B, COTL1, COX14, COX5A, COX5B, COX6C, COXFA4, COXFA4L3, CPD, CPEB4, CPVL, CRADD, CREG1, CREM, CRIP1, CRLF2, CSF1R, CSF2RA, CSGALNACT2, CSRNP1, CST3, CST7, CSTA, CSTB, CTNNBL1, CTSA, CTSB, CTSC, CTSD, CTSH, CTSK, CTSL, CTSS, CTSZ, CXCL1, CXCL10, CXCL16, CXCL2, CXCL3, CXCL5, CXCL6, CXCL8, CXCL9, CXCR3, CXCR4, CYB561A3, CYB5A, CYBA, CYBB, CYCS, CYP1B1, CYP2S1, CYTIP, DAB2, DAPP1, DBI, DDIT3, DDIT4, DDX21, DDX24, DDX5, DDX60L, DEDD2, DENND5A, DHRS7, DMXL2, DNAAF1, DNAJA1, DNAJA4, DNAJB1, DNAJB4, DNAJB6, DNAJB9, DNAJC3, DNASE1L3, DNASE2, DNPH1, DNTTIP2, DOK2, DPP7, DRAM1, DSE, DSTN, DUSP1, DUSP10, DUSP2, DUSP4, DUSP5, DUSP6, DYNLL1, EBI3, EEF1A1, EEF1B2, EEF2, EGR1, EHD1, EIF1AX, EIF1B, EIF2A, EIF2AK2, EIF2S2, EIF3F, EIF3J, EIF3L, EIF4A1, EIF4A2, EIF4A3, EIF4E, EIF5, EIF5B, ELF1, ELL2, ELOB, ELOC, EMB, EMP1, EMP2, EMP3, ENPP2, ENPP4, ENTPD1, EPS8, EPSTI1, EREG, ERP29, EVI2A, EVI2B, EZR, F13A1, F3, FABP3, FABP5, FAM110A, FAM133B, FBP1, FCAR, FCER1A, FCER1G, FCGR1A, FCGR2A, FCGR2B, FCGR3A, FCGRT, FCN1, FDX1, FERMT3, FGFR1, FGL2, FILIP1L, FIS1, FKBP4, FLNA, FLOT1, FLT1, FNDC3A, FNDC3B, FNIP2, FOLR2, FOS, FOSB, FOSL1, FOXN3, FPR1, FPR2, FTH1, FTL, FUCA1, FUS, FYB1, G0S2, G3BP1, GAA, GADD45A, GADD45B, GADD45G, GAPDH, GBP1, GBP4, GCH1, GCHFR, GCLM, GDI2, GEM, GJB2, GK, GK5, GLIPR1, GLIPR2, GLMP, GLO1, GLRX, GLUL, GM2A, GMFG, GNG11, GNG7, GNL3, GNPTAB, GNS, GPAT3, GPBP1, GPNMB, GPR137B, GPR157, GPR183, GPR34, GPR84, GPRIN3, GPX1, GRAMD1A, GRN, GSN, GSTO1, GUSB, GYPC, GZMB, H2AC6, H2AJ, H2AX, H2AZ1, H2AZ2, H3-3B, H4C3, HAS1, HBEGF, HERPUD1, HES1, HEXA, HEXB, HIF1A, HIKESHI, HINT1, HLA-A, HLA-B, HLA-C, HLA-DMA, HLA-DMB, HLA-DPA1, HLA-DPB1, HLA-DQA1, HLA-DQA2, HLA-DQB1, HLA-DRA, HLA-DRB1, HLA-E, HMGB1, HMGB2, HMGB3, HMGN1, HMGN2, HMOX1, HNMT, HNRNPA1, HNRNPDL, HNRNPU, HPCAL1, HPGD, HPSE, HSD17B14, HSP90AA1, HSP90AB1, HSP90B1, HSPA1A, HSPA1B, HSPA2, HSPA4, HSPA5, HSPA6, HSPA8, HSPA9, HSPB1, HSPD1, HSPE1, HSPH1, ICAM1, ID2, ID3, IDH1, IDI1, IDO1, IER2, IER3, IER5, IFI16, IFI27, IFI27L2, IFI30, IFI35, IFI44, IFI44L, IFI6, IFIH1, IFIT1, IFIT2, IFIT3, IFITM3, IFNGR1, IFRD1, IGF1, IGSF6, IL10, IL18, IL19, IL1A, IL1B, IL1R1, IL1R2, IL1RN, IL23A, IL24, IL2RA, IL2RG, IL32, IL6, IL6ST, IL7R, INHBA, INSIG1, INTS6, IRAK3, IRF1, IRF2BP2, IRF7, IRF8, ISCU, ISG15, ISG20, ITGB1, ITGB2, ITGB8, ITM2B, IVNS1ABP, JAML, JARID2, JMJD1C, JMJD6, JPT1, JUN, JUNB, JUND, KCNMA1, KCTD12, KDM6B, KLF10, KLF2, KLF3, KLF4, KLF6, KLHL21, KMO, KPNA2, KRT17, KYNU, LAG3, LAIR1, LAMP1, LAMP2, LAMTOR2, LAP3, LAPTM4A, LAPTM5, LCP1, LCP2, LDHA, LDHB, LDLRAD4, LGALS1, LGALS2, LGALS3, LGALS3BP, LGALS9, LGMN, LHFPL2, LILRB4, LILRB5, LIMS1, LIPA, LITAF, LMNA, LPAR6, LPXN, LRIF1, LRPAP1, LRRFIP1, LRRFIP2, LSP1, LTC4S, LY6E, LY86, LY96, LYVE1, LYZ, MAFB, MAFF, MALT1, MAP1LC3B, MAP2K1, MAP2K3, MAP3K13, MAP4K4, MARCKS, MARCKSL1, MARCO, MCEMP1, MCOLN2, MEF2C, MET, METRNL, METTL9, MFHAS1, MFSD1, MFSD12, MFSD2A, MGLL, MGST1, MGST2, MGST3, MICOS10, MID1IP1, MMP1, MMP10, MMP12, MMP14, MMP19, MMP9, MNDA, MOB4, MPC2, MPEG1, MPHOSPH6, MPZL1, MRC1, MRPL18, MRPL52, MS4A4A, MS4A6A, MS4A7, MSR1, MT-ND2, MT-ND3, MT1E, MT1G, MT1X, MT2A, MTDH, MTHFD2L, MTPN, MX1, MX2, MXD1, MYADM, MYL6, MYLIP, MYO1G, NAA50, NACA, NAF1, NAMPT, NANS, NAP1L1, NASP, NBN, NBPF14, NCEH1, NCKAP1L, NCOA4, NDUFA1, NDUFA3, NDUFB1, NDUFB2, NDUFB7, NDUFB8, NDUFB9, NDUFC2, NDUFS5, NDUFS7, NEU1, NFKB1, NFKBIA, NFKBIZ, NICOL1, NINJ1, NKRF, NLRP3, NMB, NME1, NOP10, NOP53, NOP56, NOP58, NOTCH2, NPC1, NPC2, NPL, NPM1, NQO2, NR1H3, NR4A1, NR4A2, NR4A3, NRIP1, NRIP3, NRP1, NRP2, NT5C3A, NTAN1, NUCB1, NUCLEOLIN, NUDC, NUDT4, NUP214, NUPR1, NXF1, OAS1, OASL, ODC1, OGFRL1, OLR1, OSER1, OSGIN1, OTOA, P4HB, PABPC1, PARP14, PCBD1, PCBP1, PCLAF, PDE4D, PDE4DIP, PDIA6, PDK4, PDLIM7, PEA15, PEBP1, PELI1, PFDN2, PFN1, PGK1, PHACTR1, PHLDA1, PHLDA2, PHPT1, PID1, PIK3AP1, PKIB, PKM, PLA2G7, PLAAT3, PLAC8, PLAUR, PLBD1, PLD3, PLD4, PLEK, PLEKHA5, PLIN2, PLK2, PLK3, PLP2, PLTP, PMAIP1, PMP22, PNP, PNPLA8, PNRC1, POLR1F, POMP, PPA1, PPBP, PPDPF, PPIB, PPIF, PPP1R10, PPP1R15A, PPP1R15B, PPT1, PRDM1, PRDX1, PRDX5, PRDX6, PRELID1, PRMT9, PRNP, PRPF38B, PRXL2C, PSAP, PSMA7, PSME2, PSTPIP2, PTGDS, PTGER4, PTGES3, PTGS2, PTMA, PTMS, PTP4A1, PTPRC, PTTG1, PTTG1IP, PYCARD, RAB13, RAB31, RAB7A, RAB9A, RAC2, RACK1, RALA, RAMP1, RAN, RAPGEF2, RARRES1, RASGEF1B, RASSF4, RB1, RBBP6, RBM39, RBMS1, RBPJ, RCAN1, RDX, REEP5, REL, RENBP, RETN, REV3L, REX1BD, RGCC, RGS1, RGS10, RGS2, RHCG, RHOB, RHOF, RIPK2, RNASE1, RNASE6, RNASET2, RNF114, RNF130, RNF145, RNF213, RPL10, RPL10A, RPL11, RPL13, RPL13A, RPL15, RPL18, RPL18A, RPL19, RPL21, RPL22, RPL22L1, RPL23A, RPL26, RPL27, RPL27A, RPL29, RPL3, RPL30, RPL31, RPL32, RPL34, RPL37, RPL4, RPL5, RPL6, RPL7, RPL7A, RPL8, RPL9, RPLP0, RPN2, RPS10, RPS11, RPS12, RPS13, RPS14, RPS15A, RPS16, RPS17, RPS18, RPS19, RPS2, RPS23, RPS24, RPS27L, RPS3, RPS3A, RPS4X, RPS5, RPS6, RPS7, RPS8, RPS9, RPSA, RRAD, RRAGC, RSAD2, RSL1D1, RSRC2, RSRP1, RTN4, RYBP, S100A10, S100A11, S100A12, S100A2, S100A4, S100A6, S100A7, S100A8, S100A9, S100B, SAMD9, SAMD9L, SAP18, SARAF, SATB1, SBDS, SCARB2, SCD, SCP2, SCPEP1, SDC2, SDCBP, SDS, SEC11A, SEC61B, SEC61G, SELENOK, SELENOP, SELENOS, SERBP1, SERF2, SERPINA1, SERPINB1, SERPINB2, SERPINB8, SERPINB9, SERPINF1, SERPING1, SERPINH1, SERTAD1, SERTAD2, SFN, SFT2D1, SGK1, SGPL1, SH3BGRL3, SIPA1L1, SLAMF1, SLAMF7, SLC11A1, SLC15A3, SLC16A10, SLC16A3, SLC20A1, SLC25A33, SLC25A37, SLC25A5, SLC25A6, SLC2A3, SLC31A1, SLC31A2, SLC38A2, SLC39A8, SLC3A2, SLC40A1, SLC44A1, SLC6A6, SLC7A11, SLC7A7, SLCO2B1, SMCHD1, SMOX, SMPDL3A, SMS, SNAI1, SNAP23, SNAPC1, SNN, SNU13, SNX10, SNX3, SOAT1, SOD1, SOD2, SOWAHC, SOX4, SPATS2L, SPCS3, SPINT2, SPP1, SPRY2, SQOR, SQSTM1, SRGN, SRSF3, SRSF7, SSR4, ST13, ST8SIA4, STAB1, STARD4, STAT1, STIP1, STK38L, STK4, STMN1, STOM, STX4, STXBP2, SYAP1, SYNGR2, SYTL3, TACC1, TAF1D, TAGAP, TAP1, TBC1D7, TBCA, TCEAL4, TCEAL9, TCN2, TCOF1, TCP1, TCTN3, TDP2, TENT5A, TFPI, TFRC, TGFBI, THAP2, THBD, THBS1, TIMP1, TIMP2, TLNRD1, TLR2, TMBIM6, TMED10, TMEM120A, TMEM123, TMEM138, TMEM147, TMEM14C, TMEM158, TMEM176A, TMEM176B, TMEM59, TMSB10, TMSB4X, TNF, TNFAIP2, TNFAIP3, TNFAIP6, TNFAIP8, TNFRSF12A, TNFRSF18, TNFRSF1B, TNFRSF21, TNFRSF4, TNFSF13B, TNFSF14, TNFSF15, TNFSF9, TNIP1, TNIP3, TPM4, TPP1, TRA2B, TRAF1, TRAM1, TREM1, TREM2, TRIB1, TRMT6, TSC22D1, TSC22D3, TSPAN4, TSPO, TSPYL2, TTYH3, TUBA1A, TUBA1B, TUBA1C, TUBB, TUBB2A, TUBB4B, TUBB6, TVP23A, TXN, TXNIP, TXNRD1, TYROBP, UAP1, UBB, UBC, UBE2L6, UBE2S, UCP2, UPP1, UQCR10, UQCR11, UQCRQ, USP12, USPL1, VAMP5, VAMP8, VAT1, VCAN, VKORC1, VMO1, VOPP1, VRK2, VSIG4, WARS1, WDR1, WSB1, WTAP, YBX1, YPEL5, YWHAB, YWHAH, YWHAQ, ZC3H12A, ZC3HAV1, ZFAND2A, ZFAND5, ZFP36, ZFP36L1, ZFP36L2, ZNF267, ZNF331, ZNF622
